Paper: PMC11764894
Source: Rummagene, which extracts columns of genes from supplementary tables. Genes are given as human symbols even where the study used another organism, and not in the table's order.

Column: entropy-27-00096.nxml-Table_4-Subject
Genes (19): FAU, HTR1E, PSMD1, RPS13, RPS15, RPS16, RPS17, RPS18, RPS19, RPS20, RPS21, RPS23, RPS24, RPS25, RPS26, RPS27, RPS28, RPS29, RPS5
